Source: Rummagene, which extracts columns of genes from supplementary tables. Genes are given as human symbols even where the study used another organism, and not in the table's order.

Genes (110): RBFOX1, CDH7, PDE1A, PVALB, SLC4A10, ZNF804A, EXOC4, PEF1, NTM, MACROD2, PDS5A, LARGE1, PLCL2, ZCCHC14, ALDH1A2, PTPRK, SLC22A10, RNLS, PLEKHA1, NEGR1, SRPK2, NAV2, PDE1C, STMND1, AKAP6, ADGRB1, ZNF638, TRAIP, KANSL1, NT5DC2, BACE2, SEMA6D, KCNF1, TRIM37, EXT1, SYT1, NFIB, GRIA4, MSI2, PTPRO, GATAD2B, PTPRF, ROPN1, PDE4D, ARHGAP27, CAMKMT, SEMA3F, ST3GAL3, MCM6, GATB, ERLIN1, AKTIP, DIP2C, GCC1, MUC16, GRIN2A, SERPING1, FKBP2, BCL11A, MYO18B, FOXP1, HOMER2, IPO9, JMJD1C, MAD1L1, RHOA, MTMR2, EPHA5, NR1D2, PPFIA2, ARPP21, PGPEP1, TSNARE1, SALL1, ARFGEF2, NPC1, DENND1A, NCAM1, THSD7A, CNOT4, CACNA1I, NCOA7, SLC22A23, GPD2, OGA, B3GALNT2, APBA1, ARID1B, SERPINB5, AMIGO1, DCC, BARHL2, SDCCAG8, MAN2A1, TASOR, SCG3, CALN1, KCNQ5, TCERG1L, NUP50, GRM3, TTC29, ERBB3, LHFPL3, NSF, MAGI2, POU6F2, GAN, NFIX, PSEN1
Column: 41598_2025_25509_MOESM2_ESM.txt--NearestGene

Genes (295): EXT1, JARID2, CSE1L, KDM4A, REEP3, MAN2A1, SYNGR1, PITPNM2, DCC, PTPRN2, ATP6V0B, EFNA5, TMX2, JMJD1C, TSNARE1, DBN1, SRPK2, CEP57, HSPB6, AVL9, RERG, TMED5, NPC1, B3GALNT2, LRRC4C, APEH, MST1R, FHIP1A, ATP6V1C2, SORT1, CEP250, MORC2, LRRC24, CDH13, PBRM1, NSUN3, PSMA5, TBC1D5, MAST4, ATF7IP, DERA, KCNIP2, SFMBT1, FOXP1, SLC26A6, GRM3, HCRTR1, SHANK3, SPNS1, NUP210L, ADARB2, RAB5B, ENKD1, POU6F2, TTC29, ADGRB1, IP6K2, CHST10, CD40, YIPF4, ALMS1, TPRKB, DPP4, SEMA3F, GPM6A, CAMKV, ARHGAP39, PLEKHA1, SULT1A2, CYB561D1, TMBIM6, FOXH1, ST3GAL3, CYRIB, C2orf69, SH2B1, UBOX5, LUZP2, FCHO1, GOSR1, RPL15, NFATC2IP, CAMKMT, UBE2E1, TNRC6A, MAP1LC3B, PRKD1, CNTNAP4, APBA1, GPD2, CDH8, MTRFR, MED27, MYBPHL, CCDC14, PFKFB4, NICN1, ELOVL7, YPEL4, KANSL1, PCDH17, SDK1, NOVA1, PDS5A, NEK4, GPX1, MED19, TMEM170B, IST1, CNGB3, DAB1, GATB, DAG1, IPO9, IMPDH2, RAI1, TASOR, GNL3, LMOD1, NYAP2, MPHOSPH9, ZNF821, CELSR3, TCF4, GATAD2B, RECQL4, GNAT1, PHACTR1, NKIRAS1, CDHR4, COL16A1, C15orf40, SAXO2, DDN, DRD2, SLC12A4, SEPTIN4, EFL1, MST1, PSCA, ATP2A1, CALU, PPA2, IP6K1, PTPRT, GRIN2B, ATXN1L, MACROD2, ERBB3, SULT1A1, RHOA, FKBP2, DENND4B, CACNA1I, SGF29, FBXO31, WNT3, C3orf62, ITIH1, STAB1, HAUS5, CAMTA1, PRRC2C, SYPL2, CUX1, CNOT4, PTPRF, FAM76B, CLP1, CWF19L1, GRK6, OPN1SW, CIMIP7, TCTA, PPP1R16A, AMIGO1, CPEB1, RBFOX1, OGA, AFF3, RABEP2, ZDHHC5, BCL11A, MSANTD4, AKTIP, ARHGAP15, PROSER3, PTCH1, RNF182, MTMR2, MEF2C, NT5DC2, USP4, EPHB1, EYS, NR1D2, HABP4, RBL2, BTBD1, ATXN7L2, EPHA5, ARHGAP27, DCAF4, AMT, FBXW4, TYW5, ZFTRAF1, LRP1B, PPM1E, TAB1, MON1A, CALN1, ASB18, NDST4, PDE1C, RANBP10, CDH7, ZCCHC14, KALRN, MAPT, ROBO1, PDE4D, PITX3, AGAP1, NCKIPSD, RUNX1T1, CCT7, CKM, CRHR1, ARMS2, GBF1, NSF, TANK, SKOR2, PEF1, CREB3L4, GPT, UBA7, ABCB9, TRAIP, FOXO3, SDCCAG8, CCDC71, RBM5, PLEKHM1, LCAT, EXOC4, BIRC6, IGFLR1, MAP1S, SEMA6D, TUFM, THSD7A, UQCC5, BSN, ARTN, CLN3, SCG3, NRXN1, TET2, FSD2, CACNA1H, FNIP2, KMT2B, KLHDC8B, UPK1A, PPP1R14B, METAP1D, SPPL2C, RNF123, TRIM37, STOX2, BACE2, PLCL2, ATXN2L, KCNN3, NUPR1, NEGR1, PRR7, LONRF2, AUTS2, ZNF638, DGKB, GRIN2A, SBNO1, ARMH3, RBM6, RMC1, PIGL, DPCD, GRIA4, PTPRO, ERGIC3, FOXN3, SPCS1
Column: 41598_2025_25509_MOESM4_ESM.txt--GENE

Genes (295): MED19, ATP2A1, PHACTR1, DPP4, TBCE, REEP3, GRM3, UPK1A, CACNA1H, CUX1, ST3GAL3, GPD2, LRRC24, ARHGAP27, ARTN, TRAIP, IPO9, CHST10, SPPL2C, KLHDC8B, HSPB6, KCNN3, RBL2, RHOA, C3orf62, SDCCAG8, CCDC71, PLEKHM1, AGAP1, ATXN2L, ATP6V1C2, ENKD1, GRK6, PSCA, RABEP2, DCC, PTPRT, BIRC6, NDST4, TMED5, EYS, NUPR1, CD40, KCNIP2, DERA, GPM6A, CLP1, JARID2, YIPF4, FNIP2, GATAD2B, USP4, PEF1, RANBP10, METAP1D, PRR7, FOXH1, ATXN7L2, ZFTRAF1, CYB561D1, ADGRB1, PCDH17, TRIM37, ERBB3, SAXO2, WNT3, CSE1L, STOX2, FOXP1, COL16A1, TUFM, RERG, MST1, CAMKMT, RBM5, RBM6, KALRN, BTBD1, PPP1R14B, EXT1, PDE4D, CCDC14, CLN3, AFF3, DDN, RPL15, NSF, EFNA5, PTPRN2, PTPRF, MORC2, C15orf40, LRP1B, MTMR2, PTCH1, PDE1C, NOVA1, AMT, TET2, STAB1, BACE2, ZCCHC14, SORT1, APEH, IGFLR1, PRRC2C, HCRTR1, TANK, HAUS5, ITIH1, SULT1A2, TNRC6A, TAB1, FOXO3, CDH13, MAN2A1, IMPDH2, CNTNAP4, ELOVL7, TMX2, SKOR2, MAPT, MPHOSPH9, LRRC4C, ARMS2, SRPK2, TMBIM6, CALU, FBXO31, NSUN3, NYAP2, MACROD2, FHIP1A, TPRKB, ATXN1L, MED27, SPCS1, CPEB1, MAST4, TCF4, C2orf69, SFMBT1, LUZP2, FBXW4, RAI1, IST1, TYW5, SEPTIN4, B3GALNT2, PRKD1, SYNGR1, TBC1D5, YPEL4, PLCL2, FCHO1, THSD7A, PPM1E, CDH7, TTC29, GPT, CREB3L4, MTRFR, NEGR1, GATB, SHANK3, CNGB3, CDHR4, RECQL4, CACNA1I, ARMH3, SEMA3F, SYPL2, CAMKV, PTPRO, FOXN3, PDS5A, CCT7, NEK4, CIMIP7, DENND4B, EPHA5, SH2B1, MAP1S, DGKB, DPCD, MST1R, NFATC2IP, NKIRAS1, RUNX1T1, AMIGO1, CDH8, NR1D2, FKBP2, GBF1, CNOT4, TCTA, SULT1A1, NT5DC2, CELSR3, SDK1, AKTIP, ZNF821, CYRIB, IP6K1, UBE2E1, MON1A, UBOX5, AVL9, SLC26A6, GRIA4, ERGIC3, PPP1R16A, SLC12A4, ALMS1, RNF182, NCKIPSD, PPA2, CWF19L1, PIGL, GRIN2A, FAM76B, CEP57, SGF29, JMJD1C, DAG1, ZNF638, ROBO1, ZDHHC5, PITX3, PLEKHA1, ADARB2, NUP210L, RMC1, AUTS2, LONRF2, TASOR, ABCB9, TSNARE1, NRXN1, PITPNM2, RBFOX1, CKM, ATF7IP, KANSL1, RNF123, HABP4, ASB18, CEP250, SCG3, NICN1, SPNS1, GNAT1, GPX1, MYBPHL, DCAF4, EPHB1, DRD2, RAB5B, PROSER3, GRIN2B, KMT2B, LMOD1, ARHGAP39, BSN, TMEM170B, GNL3, UQCC5, FSD2, UBA7, MEF2C, SBNO1, CRHR1, IP6K2, MAP1LC3B, GOSR1, NPC1, EXOC4, CAMTA1, KDM4A, BCL11A, PSMA5, ATP6V0B, PFKFB4, LCAT, SEMA6D, POU6F2, DBN1, MSANTD4, OPN1SW, APBA1, OGA, ARHGAP15, CALN1, DAB1, PBRM1
Column: 41598_2025_25509_MOESM4_ESM.txt--SYMBOL

Genes (123): EPHA3, NSF, SLC22A23, FKBP2, MCM6, ERBB3, PTPRK, NCAM1, KANSL1, PDE1A, NEGR1, DIP2C, BARHL2, TAB1, NTM, DENND1A, SYT1, CDH7, RNLS, GCC1, NT5DC2, MEF2C, GADD45G, NR1D2, FOXP1, APBA1, MAD1L1, ST3GAL3, NCOA7, ARHGAP27, SGCZ, JMJD1C, ALDH1A2, IPO9, SEMA6D, TTC29, SERPING1, GRIN2A, AKAP6, EXOC4, MED27, ALMS1, HOMER2, BACE2, LARGE1, GAN, ADGRB1, GPD2, RBFOX1, SCG3, PTPRO, PEF1, LHFPL3, MSI2, MACROD2, SERPINB5, MYO18B, THSD7A, STMND1, PDE1C, TCERG1L, MTMR2, NFIB, SDK1, GRM3, TRAIP, GATAD2B, SDCCAG8, VRK2, SEMA3F, BCL11A, MAN2A1, CACNA1I, AMIGO1, ARID1B, SALL1, TSNARE1, NAV2, ERLIN1, PPFIA2, PVALB, AKTIP, GRIA4, NUP50, PLCL2, POU6F2, MAGI2, GATB, CALN1, DCC, ROPN1, TRIM37, MUC16, SRPK2, KCNQ5, CNOT4, PLEKHA1, ATXN2L, ZCCHC14, ARPP21, ARFGEF2, RHOA, EXT1, LRRC14, CAMTA1, KCNF1, PTPRF, PDS5A, OGA, PSEN1, NFIX, CAMKMT, TASOR, NPC1, SLC22A10, EPHA5, PGPEP1, B3GALNT2, SLC4A10, ZNF638, ZNF804A, FNIP2, PDE4D
Column: 41598_2025_25509_MOESM26_ESM.txt--nearestGene; 41598_2025_25509_MOESM27_ESM.txt--nearestGene

Genes (106): SERPING1, ARID1B, PEF1, BARHL2, TAB1, TRIM37, NFIX, PGPEP1, DCC, NR1D2, FOXP1, SEMA3F, ZCCHC14, SGCZ, PLEKHA1, PDE1C, MAD1L1, PPFIA2, OGA, CNOT4, LRRC14, ERLIN1, GCC1, B3GALNT2, GAN, TRAIP, SEMA6D, SCG3, ZNF638, PDE1A, EXT1, PDS5A, VRK2, RBFOX1, MTMR2, FNIP2, NT5DC2, PTPRO, ALMS1, THSD7A, KCNF1, TSNARE1, GPD2, IPO9, TASOR, STMND1, GRM3, SRPK2, GATB, LHFPL3, SLC4A10, PTPRF, DENND1A, GRIN2A, APBA1, ERBB3, CDH7, MAN2A1, ARPP21, PSEN1, CAMKMT, NCAM1, NFIB, PDE4D, SDK1, SYT1, TTC29, MACROD2, NEGR1, BCL11A, BACE2, ARFGEF2, GATAD2B, ARHGAP27, AKTIP, NTM, POU6F2, SLC22A23, MED27, JMJD1C, RHOA, ROPN1, FKBP2, PTPRK, ATXN2L, KANSL1, CALN1, CAMTA1, CACNA1I, EXOC4, SDCCAG8, MEF2C, HOMER2, ST3GAL3, PLCL2, GADD45G, NCOA7, LARGE1, EPHA5, NPC1, AKAP6, AMIGO1, NSF, RNLS, GRIA4, SALL1
Column: 41598_2025_25509_MOESM28_ESM.txt--nearestGene

Genes (138): NEDD9, AP3B2, SBK1, PIK3R1, CAMK2N1, PPFIA2, WDR1, LARGE1, MAN2A1, PCDH17, GRIN2A, BRINP1, NRBF2, CCDC71, NR1D2, PREX1, TMEM89, IPO9, GATAD2B, TAB1, LONRF2, PLCL1, SLC22A23, SERPING1, ITIH3, BARHL2, SEMA3F, ARMH3, BANK1, CACNA2D1, DBN1, SUOX, PSAT1, DPF3, CTDP1, UBA7, MROH5, PDE1A, PTPRF, FOXP1, SYNGR1, TASOR, SLC39A8, MMS22L, CTNND1, GADD45G, RIOK3, QRICH1, GATB, ATXN2L, AKAP6, CYB561D1, GPD2, NRP1, MON1A, SLC4A10, ZNF638, TMEM170B, GLDN, NPIPB6, PPID, CNOT4, MACROD1, SH3D19, NCOA5, PRDX5, EXD2, ZSWIM6, IL27, ROPN1, ALMS1, BSN, NPIPB9, HLA-DRB5, NSF, ARHGAP39, CACNA2D2, SH2B1, SESN3, DAND5, DMXL2, ZDHHC5, GMPPB, CDK2AP1, AFF3, CAMKV, KMT5A, NUPR1, PIK3C2B, COX6B1, DNAH8, CNGB3, SCMH1, TANK, ZNF800, HIVEP1, FOXO3, METTL15, PDE1C, DAG1, ELOVL3, SEMA3B, SLC25A20, KCNF1, SALL1, ATP1B3, ARHGAP27, NCOA2, AFG1L, USP4, TTC29, PLEKHA1, RPS19BP1, FBXW4, DPH2, PDIA6, CLP1, FAM43B, RAB5B, KCNN2, CELF4, ARTN, FOXH1, EIF3C, ATP23, RPS26, APOBR, RAPGEF2, MST1R, NOLC1, NICN1, PSMA5, TET2, SEMA4D, NEGR1, ERC2, SP5, C2orf78
Column: 41598_2025_25509_MOESM28_ESM.txt--UpGene

Genes (122): CCDC66, KLHDC8B, SEC61G, PGPEP1, CACNA1I, QARS1, PPP1R16A, NUP205, ARHGEF3, RILPL2, RBM6, MGAT3, TAB1, ALMS1, HPS6, YPEL4, ZDHHC5, LONRF2, ARPP21, IL27, GNAT1, JMJD1C, FAM76B, GALNT16, PTPRF, PLCL2, SCG3, VRK2, ITIH4, GCC1, KDM4A, ERCC4, SHISA4, CDA, ERBB3, POU3F2, TPRKB, EXOC4, STIP1, KMT5A, TUFM, GRM3, CD40, FOXO3, EIF3CL, GPX1, IKZF4, WNT3, RBL2, SALL1, NPIPB6, IPO13, GADD45G, ZFAND3, MON1A, CD55, SBNO1, NCKIPSD, TSKU, LSMEM2, TRIM36, IP6K1, TET2, ARHGAP27, SYPL2, LRRN2, SUOX, NAT8, ARL17B, FAM43B, CCDC88B, CUX2, DYSF, RMC1, MST1R, ELOVL3, CAMK2N1, TFDP2, MDM4, GNAO1, SLC39A8, NFIX, ZBTB32, FGF8, FNIP2, STMND1, DCAF4, NPAS3, ARMS2, PXDC1, EIF4E3, SGF29, ATP6V0B, PPA2, ZSWIM6, APEH, SLC26A6, FOXO6, PITX3, ATP2A1, SLC6A15, KCNG2, ATXN2L, TRAIP, KALRN, NRBF2, NFKB1, C3orf18, UPK1A, STAMBP, MED19, DENND4B, CYRIA, PDLIM7, DMXL2, MUL1, NCAM1, DPP4, AMIGO1, ARFGEF2, NUPR1, NPIPB9
Column: 41598_2025_25509_MOESM28_ESM.txt--DownGene

Genes (274): PITPNM2, CEP57, NCOA7, GRM3, CALU, TUFM, PDIA6, IMPDH2, PPP1R16A, NEGR1, TET2, CACNA1I, FNIP2, ARHGAP15, KIFC2, CTNND1, DCAF4, MIEF1, MAP1LC3B, IPO9, CHUK, CCDC66, RERG, SLC39A8, LONRF2, NCKIPSD, NREP, EFL1, KMT2E, RAB5B, DNAJC4, IP6K1, BLOC1S2, GBF1, DMXL2, TASOR, RNLS, MPHOSPH9, TRAIP, TPRKB, HOMER2, MGAT3, CDHR4, CCDC14, GAN, LOC124906010, SALL1, MED19, RMC1, SULT1A1, CCDC71, SAXO2, ERLIN1, KLHDC8B, BCL11A, SLC4A10, CELSR3, RILPL2, ITIH4, CDH7, NEK4, KCNG2, SHISA4, SDK1, CD40, GRK6, SLC12A5, TMEM170B, JMJD1C, EXT1, DPYD, ARMH3, FBXO31, IKZF4, CACNA2D2, SYT1, MYBPHL, BACE2, TSKU, SGF29, PDE1C, PLEKHA1, CDK2AP1, SYPL2, TRIM37, MED27, ZCCHC14, OGA, CFAP251, COL16A1, GNAT1, TEX14, KMT5A, HYAL1, DCAF5, UPK1A, REEP3, MAN2A1, NTM, SRPK2, C3orf62, ZNF638, CLN3, CALN1, COL7A1, PTPRF, FAM76B, SUOX, MYLK, ZSWIM6, PDE4D, ALMS1, NUP210L, SPNS1, EPHA5, CREB3L4, PEF1, RBM25, SEMA3F, HCRTR1, RECQL4, IL27, ARIH2, B4GALT2, MTMR2, SLC6A9, VRK2, ERBB3, MON1A, CAMKV, LHFPL3, NCOA5, MDM4, CAMKMT, CPEB1, MST1R, UBA7, GPX1, ARHGAP39, CYB561D1, WDR1, PTPRO, AKTIP, NR1D2, TAB1, EXD2, WNT3, PTPRK, RPS26, PSENEN, TRPT1, PDE1A, GRIN2A, ATP2A1, GNAI2, SBNO1, AKAP6, AFF3, GATB, FERMT3, AMIGO1, NFATC2IP, JTB, ITIH3, LMOD1, AP3B2, TCTA, KMT2B, AMT, USP4, APBA1, PIK3C2B, NPC1, SULT1A2, PGPEP1, GNL3, PSD, SH2B1, HSF5, NKIRAS1, ATXN2L, MEF2C, ATXN7L2, TFDP2, TMX2, PITX3, CRTC2, STIP1, PPP1R14B, NFIX, DCC, OPN1SW, PBRM1, GNAO1, NFIB, ITIH1, PREX1, SORT1, DAG1, UQCC5, PCDH17, ST3GAL3, NUPR1, ZDHHC5, EIF3C, SELENOH, SEMA6D, CELF4, CAMTA1, ARID1B, SKA2, PSMA5, IP6K2, SCG3, EXOC4, ABCB9, SLC22A23, GABRG1, MACROD2, APEH, CNOT4, MTMR4, RHOA, LRRC14, THSD7A, NPIPB8, TSNARE1, ZFTRAF1, PSMD9, RBL2, SPMIP2, CHST10, MST1, KDM4A, EIF3CL, ZBTB32, PRR7, NCAM1, BSN, TTC29, DPP4, RBM6, CLP1, TANK, RNF123, MAD1L1, NAT8, PDS5A, FHIP1A, LRRN2, PLCL2, PPM1E, RABEP2, PFKFB4, SLC38A3, RBFOX1, POU6F2, FOXP1, SERPING1, FOXO3, ADGRB1, DENND1A, STAB1, LIN37, SGCZ, DBN1, PRKAR2A, CWF19L1, RBM5, GRIA4, ARTN, ARHGAP27, NT5DC2, PROSER3
Column: 41598_2025_25509_MOESM28_ESM.txt--SNP_Gene_ID

Genes (33): CTNND1, WDR1, DAND5, ATP23, NCOA2, ZNF638, SLC39A8, ZDHHC5, GATAD2B, ZNF800, AP3B2, PSAT1, ERC2, SP5, PDE1C, EXD2, BRINP1, NCOA5, GLDN, TASOR, NRP1, TAB1, BANK1, SERPING1, CLP1, SYNGR1, FAM43B, DMXL2, METTL15, RPS19BP1, CACNA2D1, KCNF1, CAMK2N1
Column: 41598_2025_25509_MOESM29_ESM.txt--UpGene

Genes (31): SCG3, MED19, FAM43B, GALNT16, NFKB1, CAMK2N1, TAB1, CDA, CYRIA, DENND4B, YPEL4, SLC39A8, NCAM1, PGPEP1, MUL1, DMXL2, ARHGEF3, MGAT3, GCC1, GRM3, ARPP21, SEC61G, ZDHHC5, NFIX, CACNA1I, CD40, DYSF, VRK2, ERCC4, PLCL2, CCDC66
Column: 41598_2025_25509_MOESM29_ESM.txt--DownGene

Genes (54): RBFOX1, GRIA4, EFL1, CACNA1I, NUP210L, PSMD9, TMX2, DENND1A, SCG3, NREP, HOMER2, SLC12A5, CDH7, PGPEP1, SLC39A8, WDR1, EXT1, CRTC2, EPHA5, TAB1, CD40, MIEF1, TASOR, AP3B2, JTB, DMXL2, PLCL2, EXOC4, SAXO2, PTPRK, NCOA7, NFIX, GRIN2A, NCOA5, GAN, NCAM1, MGAT3, MED19, ARID1B, GRM3, SELENOH, VRK2, SERPING1, CLP1, CTNND1, EXD2, ZNF638, DCAF5, POU6F2, ZDHHC5, CCDC66, CREB3L4, CPEB1, CFAP251
Column: 41598_2025_25509_MOESM29_ESM.txt--SNP_Gene_ID

Paper: PMC12644536
